Paper: PMC10892462
Gene lists read by software from the paper's tables and supplementary files (Rummagene). Names were converted to human gene symbols, whatever the organism studied; row order is not kept.

Column: pharmaceuticals-17-00239.nxml-Table_3-Excitotoxic
Genes (20): ACHE, AKT1, BCL2L1, CNR1, DAO, DRD2, FGF2, FOLH1, GSR, JAK2, KCNJ5, MAPK1, NOS1, NOS2, OPRM1, PARP1, SNCA, TNF, VEGFA, XDH

Column: pharmaceuticals-17-00239.nxml-Table_3-Antioxidant
Genes (20): ADORA2A, CHRNA7, CYP19A1, DAPK1, GAPDH, GRIA1, GRIA4, GRIN1, GRIN2B, GRM2, GRM5, HSPA8, HTT, MAPK8, PRKCG, PTGS2, RPS6KA5, SLC1A2, SRC, TH

Column: pharmaceuticals-17-00239.nxml-Table_3-Unnamed_2
Genes (20): APP, CDK5, GLUL, GRK2, HDAC9, MAPK10, MAPT, NTRK2, NTRK3, PIK3CG, PLA2G2A, PLAT, PPARG, PRKCA, PSEN1, SLC1A3, TGFB1, TGM2, TP53, XIAP

Column: pharmaceuticals-17-00239.nxml-Table_3-Unnamed_3
Genes (9): BIRC2, BIRC3, CAPN1, GRIA2, GRIK1, GRIN2A, IL1B, SLC1A1, SLC8A1

Column: pharmaceuticals-17-00239.nxml-Table_3-Unnamed_4
Genes (19): ABCC1, ALB, BCL2, CASP3, CSNK2A1, CSNK2A2, CTSB, CXCL8, EP300, MAPK14, MPO, NFE2L2, NFKB1, NOX4, NQO1, NR1H4, PTGS1, STAT3, VCP

Column: pharmaceuticals-17-00239.nxml-Table_3-Unnamed_5
Genes (20): CREBBP, CXCR3, FABP1, G6PD, GSTA1, HDAC3, HMOX1, ICAM1, IL6, NR0B2, NR1I2, NR1I3, ODC1, PGD, PLA2G6, PON1, PPARA, SIRT3, SOAT1, VCAM1
